Paper: PMC12583254
Gene lists read by software from the paper's tables and supplementary files (Rummagene). Names were converted to human gene symbols, whatever the organism studied; row order is not kept.

Column: 262_2025_4214_MOESM3_ESM.xlsx-Sheet1-Unnamed_1
Genes (13): B3GAT1 CCR6 CCR7 CD69 CD8A CXCR3 ENTPD1 IL7R ITGAE KLRB1 PTPRC SELL TBX21

Column: 262_2025_4214_MOESM5_ESM.xls-Sheet1-Supplementary_table_4_The_top_20_differentially_expressed_genes_DEGs_for_each_cluster
Genes (132): AHNAK AKAP5 ALOX5AP AREG ARL4C ASF1B ASPM ATF3 B2M BIRC5 C1orf21 CCL3L1 CCL5 CCR7 CD160 CD2 CD55 CEP55 CFL1 CRTAM CRYBG1 CST7 CTLA4 CXCL13 CXCR4 DDX3Y DLGAP5 DNAJA1 DNAJA4 DNAJB1 EEF1A1 EFHD2 EGR1 EIF1AY ELL2 ENTPD1 FGFBP2 FKBP5 FOS FOSB GFPT2 GNLY GTSE1 GZMH GZMK HJURP HPGD HSP90AA1 HSP90AB1 HSPA1A HSPA1B HSPA8 HSPD1 HSPE1 HSPH1 IKZF2 IL12RB2 IL7R ITGA6 ITGAE ITGAM ITGB1 ITGB2 JUN JUND KDM5D KIR2DL4 KLF6 KRT86 LEF1 MAL MCM2 MKI67 MYO1E MYO7A NCAPG NEU1 NKG7 NR4A1 PCLAF PFN1 PRSS23 RAC2 RBKS RBPJ RCAN3 RHOB RPL10A RPL11 RPL13 RPL32 RPL34 RPLP1 RPS13 RPS18 RPS2 RPS23 RPS24 RPS25 RPS27 RPS28 RPS29 RPS4X RPS4Y1 RPS6 RRM2 RUNX3 S1PR5 SATB1 SH3BGRL3 SIRPG SMIM3 SPC25 SRGAP3 STMN1 TCF7 TGFBR3 TIGIT TK1 TMSB4X TOP2A TOX2 TROAP TSC22D3 TYMS UBB UBE2C USP9Y UTY ZBTB16 ZFP36L1 ZWINT
